Paper: PMC11850423
Gene lists read by software from the paper's tables and supplementary files (Rummagene). Names were converted to human gene symbols, whatever the organism studied; row order is not kept.

Column: 13402_2024_966_MOESM1_ESM.xlsx-Suppl_Table_S3-Unnamed_2
Genes (237): AAMP ABI1 ACAA1 ACLY ACOT9 ACSL5 ACTG1 ACTN1 ACTN4 AFP AGPS AGRN AHCY AKAP8 ANXA5 APEX1 APOA1 APOH ARCN1 ARL3 ASGR1 ASNS ASPH ATAD1 ATOX1 BDH2 BOP1 BRK1 C6orf58 CALR CAP1 CBX3 CCL20 CCN1 CCNB1 CCS CDK1 CDV3 CHD4 CIAO1 CIRBP CLIC1 CLPX CNN2 CNN3 COPA COPB2 COPE COPG1 COX5A COX6C CRTAP CSDE1 CYB5A DDX17 DDX3X DDX5 DDX6 DFFA DHCR24 DNMT1 DNPH1 DPP3 DTNA DUT ECI1 ECI2 EDC4 ELAVL1 ELOC ELP1 EPHA2 ERBB2 ESF1 ESPN FADS2 FCHO2 FKBP8 FN1 FSCN1 FUBP1 G3BP1 G6PD GATB GDF15 GGCT GPX7 GSX1 GTF2I H1-0 HAGH HARS1 HBE1 HK2 HKDC1 HMGA1 HPRT1 HSDL2 HSPA9 HSPB1 ICAM1 IDH3A IDI1 IMPA1 IPO4 ISYNA1 JAG1 KYNU LAD1 LAMA5 LAMB1 LAMC1 LMNA MACF1 MANF MAP4 MATR3 MBD3 MBNL2 MCCC2 MCL1 MCM3 MCM4 MCM5 MCM6 MCM7 MCMBP MRS2 MSH6 MT-CO2 MTA1 MTA2 MVP MYADM NCEH1 NDRG1 NEURL1 NID1 NME2 NOC3L NOP2 NOP56 NQO1 NUCB1 NUCKS1 OTUB1 OXA1L P4HA1 PAWR PCBP1 PCBP2 PCLAF PCNA PDCD11 PDIA4 PDPK1 PEG10 PEG3 PGK1 PGM1 PHB1 PHB2 PIN1 PIN4 PKP2 PLIN2 PLIN3 PLOD3 POLR2G PPIB PPM1G PPT1 PSMD8 PTK7 PTMA PVR PYGB QKI RALY RBBP7 RBM3 RBM5 RFC1 RIDA RRBP1 RTN4 SCN2A SERF2 SERPINA1 SMAD4 SND1 SNTB1 SNX5 SNX6 SPTBN1 SQOR SRP14 SRRT SRSF4 SRSF6 SSBP1 STAM STMN1 STOM SUPT6H SYNC TCEA3 TES TFG TIMM44 TKFC TMA7 TMOD2 TOM1 TOP1 TPM4 TRAP1 TSNAX TXLNA TXNRD1 TYRP1 UBL5 UGDH UTRN VAMP8 VASN VASP VAT1 VCL VDAC2 VSX2 WDR1 WDR12 WDR59 WDR74 XRCC5 ZYX

Column: 13402_2024_966_MOESM1_ESM.xlsx-Suppl_Table_S3-Unnamed_4
Genes (201): AAMP ACAA1 ACOT9 ACSL5 ACTN1 AFP AGRN AKAP8 ANXA3 APOA1 APOBEC3H APOH ARCN1 ARL3 ASGR1 ASNS ATOX1 BMS1 BOP1 C6orf58 CALU CCN1 CCNB1 CDK1 CHDH CHERP CIAO1 CLIC1 CNN3 CNPY2 COPB2 COPE COPG1 COX5A COX5B COX6C CRTAP CSDE1 CTH CYB5A DDX3X DDX5 DDX52 DDX6 DNMT1 DUT ECI1 ECI2 ELOC ELP1 EMC2 EPHA2 ERBB2 ERH ESPN FADS2 FKBP8 FN1 G3BP1 GAS2 GDF15 GOPC GPX4 GSX1 GTF2I H1-0 HBE1 HGS HK2 HKDC1 HSPA9 IDH3A IMPA1 ISYNA1 ITIH2 JAG1 KIF2C LAMA5 LAMB1 LAMC1 LMNA LSM6 MACF1 MANF MAP4 MATR3 MBNL2 MCL1 MCM2 MCM3 MCM4 MCM5 MCM6 MCM7 MRS2 MSH6 MTA2 MVP MYH9 NASP NEDD8 NHP2 NID1 NME2 NOC3L NOP2 NOP56 NSUN2 NSUN4 NUCKS1 OXA1L P4HA1 PAWR PCBP1 PCBP2 PCLAF PCM1 PCNA PDCD11 PDIA3 PDIA4 PEG10 PEG3 PGK1 PGM1 PHB1 PHB2 PHGDH PIN1 PIN4 PLEC PLIN2 PLIN3 PPIA PPIB PPP1R12A PPP4R1 PSME3 PTMA PVR PYGB QKI RALY RAP1B RBBP7 RBM14 RBM3 RBM5 RCN2 RFC1 RRBP1 SCN2A SDHA SDHB SEPHS2 SERPINA1 SF3B5 SND1 SNTB1 SNX5 SNX6 SPTBN1 SRP14 SRSF4 SRSF6 STAM STAU1 STMN1 STOM STRAP STX7 SVIL SYNC TCEA1 TES TFG TGM2 TIMM44 TJP2 TKFC TMA7 TMOD2 TOM1 TOP1 TPM4 TRMT1 TUFM TXLNA TXNRD1 TYRP1 UBL5 UGDH UQCC2 VASP VAT1 VDAC2 VTA1 WDR1 WDR12 WDR70 ZYX

Column: 13402_2024_966_MOESM1_ESM.xlsx-Suppl_Table_S3-Unnamed_6
Genes (25): ACSL3 ADH4 AFP APLP2 APOA1 APOE ASNS BAG2 DDX24 FBXO2 FGFR4 GPC3 HK2 HLA-A HPD HSPB1 ICAM1 LSS PHPT1 PPIF PTK7 RAN ROBO1 UGDH VDAC1

Column: 13402_2024_966_MOESM1_ESM.xlsx-Suppl_Table_S3-Unnamed_10
Genes (220): AAMP ACAA1 ACOT9 ACSL3 ACSL5 ACTN1 ACTN4 AFP AGFG2 AGRN AIMP2 AMPD2 ANXA3 APEX1 APMAP APOA1 APOH APOL2 ARCN1 ASGR1 ASNS ASPH ATAD1 ATOX1 BAG6 BDH2 BMS1 C6orf58 CBX3 CCL20 CCN1 CCNB1 CD7 CDK1 CHDH CHMP6 CIRBP CLIC1 CNN3 COPA COPB2 COPE CRTAP CSDE1 CTSA CUL3 DCTN2 DDX17 DDX3X DDX5 DDX6 DHCR24 DLD DRG1 DSG2 DUT ECI1 ECI2 EEF2 ELAVL1 ELP1 EPHA2 ERBB2 ERO1A ESF1 ESPN FADS2 FKBP5 FKBP8 FN1 FRAS1 FUBP1 G3BP1 G6PD GANAB GATB GDF15 GOPC GPX7 GSX1 GTF2I H1-0 HBE1 HK2 HKDC1 HMGB2 HPCA HPD HPRT1 HSPA9 HSPB1 ICAM1 IGF2R IPO4 ISYNA1 JAG1 KYNU LAMA5 LAMC1 LDLR LSM3 LSM6 MACF1 MATR3 MBD3 MBNL2 MCL1 MCM2 MCM3 MCM4 MCM5 MCM6 MCM7 MCMBP MRS2 MRTO4 MSH6 MTA2 MVP MYADM MYH9 NAMPT NCEH1 NDRG1 NEURL1 NID1 NME2 NONO NOP56 NQO1 NUCB1 NUCKS1 OTUB1 OXA1L P3H1 P3H3 P4HA1 PA2G4 PAWR PCBP1 PCBP2 PCLAF PCNA PDS5A PEG10 PEG3 PEPD PGK1 PGM1 PHB1 PHB2 PIN1 PIN4 PLIN3 PLOD3 PPIA PPIB PPID PPT1 PSMD8 PSME3 PTMA PVR PYGB QKI RALY RBM3 RFC1 RHOB RRAGC SAFB2 SCN2A SERPINA1 SFPQ SFXN1 SMAD4 SND1 SNTB1 SNX5 SNX6 SPTBN1 SQOR SRSF6 STAM STAU1 STMN1 STOM STRN3 SUPT6H SYK SYNC TBCB TCEA3 TFAM TFG TGM2 TIMM50 TJP2 TKFC TLN1 TMA7 TMOD2 TOM1 TOP1 TPM4 TXLNA TXNRD1 TYRP1 UGDH UQCC2 VAMP8 VASP VAT1 VCL VDAC2 VSX2 WDR1 WDR12 WDR59 ZYX

Column: 13402_2024_966_MOESM1_ESM.xlsx-Suppl_Table_S3-Unnamed_12
Genes (247): AAMP ABI1 ACAA1 ACOT9 ACSL5 ACSS3 ACTN1 ADRM1 AFP AGFG2 AGRN ALDH2 AMBP AMPD2 ANXA3 ANXA7 APMAP APOA1 APOBEC3H APOH APOL2 ARCN1 ARL3 ASGR1 ASNS ASPH ATOX1 AUP1 BAG6 BDH2 BRK1 C19orf53 C1QBP C6orf58 CALM3 CBX3 CCDC59 CCN1 CCNB1 CCS CD7 CDK1 CHD1L CHERP CHMP6 CIAO1 CIRBP CLIC1 CNN3 COPA COPB2 COPE COPG1 CPNE3 CRTAP CSDE1 CTDP1 CTH CTSA CYB5A DBNL DDX17 DDX3X DDX5 DDX6 DLD DNMT1 DRG1 DSG2 DUT ECH1 ECI1 ECI2 EDC4 EEF1A1 ELP1 EMC2 EPHA2 ERBB2 ERH ERO1A ESPN FADS2 FKBP8 FN1 FRAS1 FUBP1 G3BP1 G6PD GANAB GATB GDF15 GIPC1 GOPC GPC3 GPX7 GSX1 GTF2I H1-0 HAT1 HBE1 HK2 HKDC1 HPRT1 HSPA9 ICAM1 IST1 ISYNA1 ITIH2 JAG1 LAMA5 LAMB1 LAMC1 LASP1 LDLR LSM3 MACF1 MAFF MANF MAP1B MAP4 MATR3 MCL1 MCM2 MCM3 MCM4 MCM5 MCM6 MCM7 MRS2 MSH6 MTA2 MVP MYH9 NAGPA NASP NCEH1 NDRG1 NEDD8 NEURL1 NHP2 NID1 NME2 NONO NOP2 NUCB1 NUDT21 OS9 PAWR PCBP1 PCBP2 PCLAF PCM1 PCNA PDPK1 PEG10 PEG3 PEPD PGK1 PGM1 PHB1 PHB2 PHGDH PIN1 PIN4 PLIN3 PLOD3 PMM2 POLR2G PPIA PPIB PPID PPT1 PRDX5 PSME3 PSMG1 PTMA PVR PYGB QKI RBBP7 RBM3 RFC1 RIOX2 RRAGC RRBP1 RTL8C SAFB SAFB2 SCN2A SDHA SDHB SEPTIN9 SERF2 SERPINA1 SESN2 SF3A1 SFPQ SMAD4 SND1 SNTB1 SNX5 SNX6 SPAG1 SPTBN1 SQOR SRP14 SRSF6 SRSF7 SSBP1 STAM STAU1 STMN1 STOM STRAP STX7 SUMO1 SYNC TCEA1 TCEA3 TES TFG TGM2 TJP2 TKFC TMA7 TMOD2 TOM1 TOP1 TPM4 TRMT1 TXLNA TXNRD1 UBL5 UGDH UQCC2 UQCRC2 VAMP8 VASN VAT1 VCL VDAC2 VTA1 WDR1 WDR12 XRCC5 ZYX

Column: 13402_2024_966_MOESM1_ESM.xlsx-Suppl_Table_S5-Unnamed_1
Genes (53): ACSS3 ADRM1 AHNAK AMBP ANPEP ANXA7 AUP1 C11orf98 C19orf53 C1QBP CALM3 CCDC59 CHD1L CPNE3 CTDP1 DBNL DNAJC7 ECH1 EEF1A1 GCLM GIPC1 GTF3C1 H1-2 HAT1 HNRNPUL2 IST1 LARS1 LASP1 MAFF MAP1B MAT2A MRPL53 NAGPA NCAPD2 NUDT21 OS9 PMM2 PRDX5 PSMG1 RIOX2 RTL8C SAFB SESN2 SF3A1 SMARCA1 SORD SPAG1 SRSF7 SUMO1 TALDO1 THUMPD1 UQCRC2 UROD

Column: 13402_2024_966_MOESM1_ESM.xlsx-Suppl_Table_S6-Unnamed_1
Genes (8): DBNL DNAJC7 GIPC1 NAGPA NCAPD2 RIOX2 RTL8C TALDO1
